Source: Rummagene, which extracts columns of genes from supplementary tables. Genes are given as human symbols even where the study used another organism, and not in the table's order.

Genes (7): F2, F7, F9, F3, F5, F8, ATP5PF
Column: IJPVM-11-132.nxml--Fractions
Caption: selected for Lactobacillus strain AG12a that shows the best fractionation of the extracellular materials. **Table 1**  Rf values and partial characterization of fractions isolated from extracellular materials of Lactobacillus hilgardii strain AG12a. IC50 values against Caco-2 cell line was evaluated by MTT assayCarbohydrateF1F2F3F4F5F6F7F8F9

Paper: PMC7554445
